Paper: PMC3159184
Source: Rummagene, which extracts columns of genes from supplementary tables. Genes are given as human symbols even where the study used another organism, and not in the table's order.

Column: v1.xml-Table_2-Genes
Genes (13): PIGL, PIGP, PIGK, PIGB, PIGQ, PIGU, PIGS, PIGV, PIGT, PIGN, PIGF, MPDU1, PIGX
